Source: Rummagene, which extracts columns of genes from supplementary tables. Genes are given as human symbols even where the study used another organism, and not in the table's order.

Genes (6): A4GALT, APOBEC3F, APOBEC3G, HMOX1, IL2RB, PPARA
Column: v1.xml-Table_3-Gene

Paper: PMC4678577
